Paper: PMC12849434
Gene lists read by software from the paper's tables and supplementary files (Rummagene). Names were converted to human gene symbols, whatever the organism studied; row order is not kept.

Column: supplementary_tables.pdf-0-Gene
Genes (12): PTPRC GAPDH ADIPOQ PPARG LIPE FASN PLIN1 TMEM158 COL1A1 CD68 FABP4 IL6
